Paper: PMC8866461
Gene lists read by software from the paper's tables and supplementary files (Rummagene). Names were converted to human gene symbols, whatever the organism studied; row order is not kept.

Column: 41419_2022_4624_MOESM1_ESM.docx-1-Gene_name
Caption: Supplementary materials and methods
Genes (15): CDC20 MAD2L1 E2F1 E2F2 SMC4 FBXO5 KIF2C CDK2 CDK1 AURKB BIRC5 E2F3 PLK1 SAPCD2 CCNB1
